Paper: PMC13782826
Gene lists read by software from the paper's tables and supplementary files (Rummagene). Names were converted to human gene symbols, whatever the organism studied; row order is not kept.

Column: v1.xml-Table_1-Ensemble_Gene_ID
Genes (13): ACP5 B2M CSF1 DCSTAMP IL1B JUN NFATC1 NFKB1 SRC TNF TNFRSF11A TNFRSF11B TNFSF11
